Paper: PMC3717290
Source: Rummagene, which extracts columns of genes from supplementary tables. Genes are given as human symbols even where the study used another organism, and not in the table's order.

Column: 1755-8794-6-24.nxml--GO_term
Caption: 77 transcripts (46.1%) had CV ≤ 0.2, 74 (44.3%) had 0.2 < CV < 0.**5**  Enriched pathways of the 55 chromosome 21 transcripts tightly regulated in DS and controls (CV ≤ 0.2)ATP5OATP5JNDUFV3UBC6/7SOD1
Genes (7): ABCG1 ATP5PF NDUFV3 CRYZL1 PDXK FTCD SOD1
